Paper: PMC11442168
Source: Rummagene, which extracts columns of genes from supplementary tables. Genes are given as human symbols even where the study used another organism, and not in the table's order.

Column: fonc-14-1417374.nxml-Table_2-Gene_id
Genes (38): FN1, PTGDS, APOA2, HBB, CTRB2, CLPS, MT1M, CTSE, PIGR, ADAMTS1, CPA1, ALB, KDM6B, EGR1, TFF3, POSTN, LSAMP, FAP, HOPX, SLC38A11, MUC6, TFF2, ITIH2, KNG1, COL10A1, CEL, SCGB3A1, CXCL2, CRISP3, CLDN2, RBP4, APOC3, CPB1, FOSB, SULF1, FABP4, SPARCL1, FDCSP

Column: fonc-14-1417374.nxml-Table_3-Gene_id
Genes (40): HBA1, HBB, CYP1A1, SERPINA6, SCGB3A1, CPB2, C8A, OSTN, HBG2, LIPF, ANXA8L1, PADI3, UCMA, PAH, HBA2, UGT2B15, SAA4, LOC101929773, KLK5, NPBWR1, PGLYRP4, KLK6, ITIH6, SACK1A, CRISP3, IBSP, CALHM3, IGFL1, GC, GPR87, KLK13, KRT6A, STYXL2, UPK2, FOXJ1, CHRM2, MUC16, POTEE, TEX26, DCAF12L1
